Paper: PMC11895267
Gene lists read by software from the paper's tables and supplementary files (Rummagene). Names were converted to human gene symbols, whatever the organism studied; row order is not kept.

Column: 40478_2025_1970_MOESM1_ESM.pdf-16-Antibody
Genes (10): CTSS GFAP LAMP1 LAMP2 MAP1LC3A MBP NFASC OLIG2 SOX10 SOX2
